Paper: PMC6480031
Gene lists read by software from the paper's tables and supplementary files (Rummagene). Names were converted to human gene symbols, whatever the organism studied; row order is not kept.

Column: ijms-20-01689.nxml--Gene_Symbol
Caption: Similar to CCS, increased MMP2, ISG15 and TNFSF14 were also found in TLR2-CCS (**Table 4**)  Genes of interest in TLR2-CCS versus CTRISG15MMP2TNFSF14NDST2ALOX5IRF7STAT1HLA-BHLA-CHLA-DPA1HLA-DRACD74ITGB7
Genes (13): ITGB7 HLA-DRA HLA-DPA1 ISG15 CD74 STAT1 NDST2 IRF7 MMP2 ALOX5 HLA-B HLA-C TNFSF14
